Paper: PMC13711928
Gene lists read by software from the paper's tables and supplementary files (Rummagene). Names were converted to human gene symbols, whatever the organism studied; row order is not kept.

Column: 12885_2026_16640_MOESM6_ESM.xlsx-Sheet1-Supplementary_Table_S2_Top_kinase-related_upstream_regulators_identified_by_IPA
Genes (10): MAP2K5 MAPK8 FGFR1 CDKN1A RAF1 MAPK3 PTK2 MAPK9 IKBKG MAPK7
